Source: Rummagene, which extracts columns of genes from supplementary tables. Genes are given as human symbols even where the study used another organism, and not in the table's order.

Genes (15): ATG16L2, ATP2C2, AZU1, FRMD4A, GRM4, HBA2, HBE1, HBG1, HBZ, IL17F, OR10A7, RASL10A, RPLP2, SMOC1, VNN2
Column: cddis2016382a.nxml--Symbol
Caption: reverse-transcribed, as previously described.58 Quantitative RT-PCR was performed with the primer sets indicated in **Table 3**  Primers used for PCRAZU1SenseAntisenseHBG1HBE1TP53BCL-2BAXBAKMDM2TBPB2-MICROGLOBULINRPL13A

Genes (9): AZU1, BAK1, BAX, HBE1, HBG1, MDM2, RPL13A, TBP, TP53
Column: cddis2016382a.nxml--Primer_set

Paper: PMC5261002
